Paper: PMC2678560
Source: Rummagene, which extracts columns of genes from supplementary tables. Genes are given as human symbols even where the study used another organism, and not in the table's order.

Column: v1.xml-Table_1-Unnamed_0; v1.xml-Table_3-Unnamed_0
Genes (6): TGFBR1, TGFBR2, ACVR1, TGFB1, TGFBR3, ENG
